Source: Rummagene, which extracts columns of genes from supplementary tables. Genes are given as human symbols even where the study used another organism, and not in the table's order.

Genes (29): FBXW7 NFE2L2 NF1 TERT KRAS ALK MTOR PDGFRA CTNNB1 BRCA2 RAF1 PIK3CA CDKN2A GNAS ESR1 FGFR3 FGFR1 KIT NTRK1 TP53 MET FGFR2 NOTCH1 HIF1A EGFR BRAF RB1 BRCA1 APC
Column: cbm-41-cbm230431.nxml-Table_2-Mutation

Genes (12): CTNNB1 BRCA1 GNAS TERT KRAS NFE2L2 PIK3CA MET RB1 TP53 RAF1 MTOR
Column: cbm-41-cbm230431.nxml-Table_3-Variable_name

Genes (26): BRAF MET CTNNB1 CDKN2A RB1 GNAS FGFR3 TERT ALK BRCA1 PDGFRA KRAS BRCA2 EGFR NF1 TP53 HIF1A APC PIK3CA NOTCH1 FBXW7 NFE2L2 RAF1 KIT FGFR2 MTOR
Column: cbm-41-cbm230431.nxml-Table_4-Varname

Paper: PMC11491993
